Paper: PMC12095366
Source: Rummagene, which extracts columns of genes from supplementary tables. Genes are given as human symbols even where the study used another organism, and not in the table's order.

Column: fonc-15-1498609.nxml-Table_6-Test
Genes (7): BCL2 BCL6 CD5 CR2 FCER2 MME SPN
